Paper: PMC3087508
Gene lists read by software from the paper's tables and supplementary files (Rummagene). Names were converted to human gene symbols, whatever the organism studied; row order is not kept.

Column: IJAD2011-490140.nxml--Gene
Caption: contributions to AD. The main findings of the studies discussed here are summarized in **Table 2**  SNPs with AD-relevant effects detected by neuroimaging measuresAPOECNTN5PICALMACETOMM40LOC391642EFNA5PRUNE2FDPSPCR1BIN1SORL1GRIN2Bchromosome 15 intergenic regionFTOEPHA4NXPH1CADPS2CSMD2FASCLU
Genes (18): APOE, FAS, FTO, CADPS2, CLU, GRIN2B, PRUNE2, ACE, TOMM40, EPHA4, SORL1, EFNA5, CR1, CNTN5, CSMD2, PICALM, NXPH1, BIN1
